Paper: PMC11170217
Gene lists read by software from the paper's tables and supplementary files (Rummagene). Names were converted to human gene symbols, whatever the organism studied; row order is not kept.

Column: rbae050_supplementary_data.docx-0-Primers
Genes (7): DMP1 ACTB BMP2 ALPL DSPP VEGFA COL1A1

Column: rbae050_supplementary_data.docx-3-Gene_Name
Genes (75): SLC33A1 KIF2A SMCHD1 PODXL VWA8 AP3B1 TK2 SH3PXD2B PGRMC1 MYO1F NOP56 EIF3F EIF3CL TUBAL3 DDX3X MATN2 NACA GTPBP1 SRRM5 MYO1C PDLIM1 NBAS GOLIM4 EXOC5 TARS3 VWA5A PLOD2 HMGN4 ARHGAP32 RTCA LGALS8 HACL2 CCDC69 ZC3H12D AGPS QSOX1 PEDS1 PSMD12 CCDC194 ESYT2 LGALS9 KCNU1 PIGBOS1 RBM47 C11orf86 SCD LAD1 DFFA DNM1L AIP SAP18 IPO5 FAM186A GPHRA SUPT5H C11orf98 KPNA3 FCN1 PSMD11 A2ML1 CNOT1 TCAF2 SULT2B1 COL6A6 ATOX1 SNAP23 SDCBP WDR91 CLIC1 AGRN IGLL5 PSMD14 MYO1G UBA6 COXFA4
